Paper: PMC12287409 (part 2 of 2)
Gene lists read by software from the paper's tables and supplementary files (Rummagene). Names were converted to human gene symbols, whatever the organism studied; row order is not kept.

Column: 44319_2025_500_MOESM3_ESM.xlsx-nonessential_genes_studies-Saleheen_PMID_28406212
Genes (1278): A3GALT2 A4GNT AADAC AADACL2 AAMDC ABCA10 ABCA13 ABCA6 ABCA8 ABCA9 ABCC12 ABCC2 ABCG2 ABHD16B ABLIM2 ABTB1 ACACB ACBD7 ACOXL ACSBG2 ACSF3 ACSM1 ACSM2A ACSM4 ADAM20 ADAM8 ADAM9 ADAMTS17 ADGRD2 ADGRE2 ADGRF4 ADGRG7 ADGRL4 ADPRHL1 ADRA2B AFF3 AGAP6 AGBL1 AGBL2 AHNAK2 AIF1 AKR1B10 AKR1B15 AKR1C3 AKR1E2 ALDH16A1 ALDH1B1 ALDH1L2 AMPD1 ANGPTL5 ANKDD1B ANKRD22 ANKRD27 ANKRD30A ANKRD30B ANKRD31 ANKRD33 ANKRD36 ANXA2 ANXA5 AOPEP AOX1 APIP APLF APOBEC1 APOBEC3B APOC3 APPL2 AQP12A ARGFX ARHGAP11B ARHGAP19 ARID3A ARID4A ART3 ASAH2B ASB15 ASB16 ASB17 ASB4 ASB8 ASGR2 ASPSCR1 ASTE1 ASTL ATP12A ATP13A5 ATP2C2 ATP4A ATRN ATXN2 BCL2L14 BCO1 BDKRB1 BDKRB2 BDNF BICDL2 BLM BLVRB BLZF1 BMAL2 BNIP5 BPHL BPIFB3 BPIFB4 BRD8 BRICD5 BROX BTN2A1 BTN2A2 BTN3A3 BTNL9 C10orf53 C10orf90 C12orf56 C16orf86 C1QTNF8 C1QTNF9B C1orf116 C1orf167 C1orf185 C1orf94 C2CD4B C3orf52 C4orf50 C5AR2 C6orf118 C6orf132 C9orf50 CAPN11 CAPN12 CAPN14 CARD18 CARD6 CARD8 CC2D2B CCDC110 CCDC125 CCDC13 CCDC138 CCDC141 CCDC148 CCDC150 CCDC154 CCDC17 CCDC171 CCDC18 CCDC183 CCDC191 CCDC27 CCDC39 CCDC60 CCDC66 CCDC7 CCDC78 CCDC87 CCDC89 CCER1 CCR5 CCS CCT6B CD180 CD209 CD33 CD36 CD5 CD5L CD82 CDC20B CDC42EP5 CDC50B CDH26 CDHR5 CDK11A CDK12 CDKL4 CEACAM19 CEACAM21 CEACAM4 CEACAM7 CENPF CENPQ CEP57L1 CEP72 CEP78 CEP85L CES4A CFAP184 CFAP43 CFAP46 CFAP54 CFAP69 CFAP92 CFAP95 CFAP96 CFHR1 CFHR3 CFHR5 CHD1L CHGA CHPF2 CIB3 CIB4 CIBAR2 CIDEB CILK1 CILP CIMAP2 CIMIP2A CIROZ CKMT1A CLCA2 CLCN1 CLCNKB CLDN20 CLDND2 CLEC11A CLEC18A CLEC18B CLEC4D CLEC4F CLEC4M CLIP1 CLK3 CLN5 CLUL1 CMSS1 CMTM1 CMYA5 CNKSR1 CNMD CNTF CNTN1 CNTNAP3B CNTRL CNTROB COCH COL15A1 COL1A2 COL5A3 COL6A5 COL6A6 COL7A1 COQ10A COQ2 CORO7 CPVL CR1L CRIP2 CRYZ CSGALNACT1 CSNK1A1L CSNK2A3 CST4 CST7 CST9L CTSE CTSW CUBN CUL9 CWH43 CXCL8 CYP1A1 CYP2F1 CYP39A1 CYP3A5 CZIB DBF4B DBX2 DCDC2B DCHS2 DCLRE1A DDX27 DDX49 DDX52 DDX60 DDX60L DEFA4 DEFB108B DEFB113 DENND10 DENND1C DFFB DHRS1 DHRS12 DIPK1B DMBT1 DNAAF3 DNAH10 DNAH12 DNAH14 DNAH7 DNAH9 DNAI7 DNASE2B DNHD1 DOCK1 DOCK6 DPYSL4 DRC8 DRD5 DSC3 DSPP DTD2 DTHD1 DUOXA2 DYNLT4 DYRK4 DZANK1 EBNA1BP2 ECM1 ECT2L EEF2KMT EFCAB12 EFCAB13 EFCAB3 EFCAB5 EFCAB6 EFR3A EHHADH EIF4EBP3 ELOA2 ELOVL3 ELSPBP1 EMC9 ENKD1 EOGT EP400 EPHA1 EPX EPYC ERAP1 ERAP2 ERICH3 ERMN ERN2 ERV3-1 ERVMER34-1 ESD ESPNL EXOC3L1 EXOG EXPH5 FAM111A FAM131C FAM151A FAM186A FAM186B FAM209B FAM227B FAM25A FAM47E-STBD1 FAM53A FAM81B FANK1 FASTKD1 FBF1 FBN3 FBRSL1 FBXL13 FBXO40 FCAMR FCAR FCGBP FCGR2A FCRL6 FCSK FER1L6 FGFBP2 FGGY FIBCD1 FKBP11 FKBP7 FLG FLG2 FMN2 FMNL2 FN3KRP FNDC1 FPGS FPGT-TNNI3K FREM3 FRK FRMD1 FRMPD2 FRRS1 FSD2 FUCA2 FUT6 GADL1 GARIN4 GARIN6 GBP4 GCFC2 GDNF GEN1 GH2 GHDC GJB4 GJB7 GJC3 GJD4 GK2 GLB1L2 GLIPR1L2 GNAT3 GNRH2 GOLGA6D GOLGA6L6 GOLGA8M GOLGA8T GPHN GPHRB GPR142 GPR151 GPR39 GPR84 GPRIN3 GRIN3B GRK1 GRK4 GRK7 GRM6 GSDMA GSDMC GSTA3 GSTM4 GSTP1 GXYLT2 GZMM H2AC13 H3C13 H4C2 H4C8 HAO2 HBA2 HBQ1 HCAR3 HELQ HELZ2 HEPHL1 HHATL HHIPL1 HID1 HJV HK3 HKDC1 HLA-DPA1 HLA-DQA2 HLA-DQB1 HLA-DRB5 HMCN2 HPSE HRC HRCT1 HRK HRNR HS1BP3 HS3ST6 HSD17B1 HSDL2 HSPA1L HSPA6 HSPG2 HTR1F HTR3C HTT HYI HYKK IDE IDO2 IFI30 IFI44L IFIT5 IFNA17 IFNK IGFN1 IGSF10 IGSF22 IL16 IL17B IL17F IL17RC IL20 IL33 IL36B IL36R INCA1 INSL6 IQCN IQSEC3 IRF2BPL IRF3 ITIH1 ITPRID1 IVL JAK1 KBTBD12 KCNAB3 KCNMB3 KCNN3 KDELR3 KDM2B KIAA1549L KIAA1586 KIAA1671 KIF14 KIF17 KIF25 KIF4B KIR2DL1 KIR2DL3 KIR3DL1 KLC3 KLHL17 KLHL25 KLHL33 KLK10 KLK14 KLRC2 KLRK1 KMO KPRP KRT10 KRT20 KRT3 KRT33A KRT36 KRT4 KRT75 KRT76 KRT77 KRT83 KRTAP2-3 KRTAP4-5 KRTAP5-1 KRTAP5-4 KRTAP5-6 L1TD1 L3HYPDH LACRT LACTBL1 LAD1 LAIR2 LANCL1 LARGE2 LCN10 LCN12 LCN6 LDAH LENG9 LETM2 LGALS12 LGALS3BP LGALS9B LGALS9C LILRB2 LIPH LIPM LMNTD1 LMNTD2 LOXL4 LPA LPIN1 LRIG2 LRRC14B LRRC43 LRRC63 LRRC69 LRRC9 LRRK1 LRTM1 LTB4R2 LTC4S LTN1 LURAP1 LVRN LY9 MAB21L3 MACC1 MACROD1 MAMDC4 MAML2 MAP3K6 MAPK8IP3 MAPT MAS1L MASP2 MATK MBIP MCC MCM9 MCOLN3 MEDAG MEGF6 MELK MEOX2 MEST METTL24 METTL25B METTL27 METTL2B MFSD2B MFSD6L MGAT4B MGST1 MIA2 MICAL2 MICALL2 MICB MIER3 MINK1 MIPOL1 MMRN1 MNDA MNS1 MOCOS MPND MREG MRGPRG MRNIP MRO MROH2A MROH2B MROH7 MROH8 MS4A12 MS4A15 MS4A18 MS4A2 MSH3 MSLN MSS51 MST1 MT1F MTERF1 MTERF2 MTMR11 MUC17 MUC19 MUC22 MUC4 MUC6 MUTYH MYBPH MYH1 MYH13 MYH15 MYLK2 MYO15A MYO19 MYO1H MYO7B MYOC MYOF MZB1 MZF1 NABP1 NACA2 NAIP NAXD NBEAL1 NBPF11 NBPF14 NBPF3 NBPF9 NCOA3 NCOR1 NDUFC1 NDUFS1 NEK10 NEK3 NEK5 NEU2 NEU3 NEURL2 NEXN NFKBIE NHERF1 NID1 NIPSNAP3A NIPSNAP3B NLRP13 NLRP4 NLRP8 NLRP9 NLRX1 NME8 NOC4L NOP16 NOTCH4 NOXA1 NOXO1 NPIPA1 NPPA NR3C1 NRG4 NSL1 NT5DC3 NUDT1 NUDT13 NUDT17 NUDT6 NUDT7 NUDT8 NUMB NUTM2F NWD1 NXPE4 OARD1 OAS3 OBSCN ODF4 OGG1 OOSP1 OPA3 OPN1SW OPRM1 OPRPN OR10AD1 OR10G2 OR10G9 OR10S1 OR13C8 OR14C36 OR14K1 OR1D5 OR1J1 OR1J4 OR1L3 OR2A25 OR2AP1 OR2C1 OR2G6 OR2H1 OR2M7 OR2T10 OR2T11 OR2T2 OR2T35 OR4F15 OR4N4 OR4S2 OR51B2 OR51B6 OR51G1 OR51T1 OR52A1 OR52B2 OR52L1 OR52N4 OR52N5 OR5A2 OR5AU1 OR5B3 OR5K2 OR5W2 OR6A2 OR6C6 OR6C65 OR6C68 OR6C70 OR6C75 OR6K2 OR6M1 OR6V1 OR7D2 OR7G3 OR8B4 OR8B8 OR8K3 OR9K2 ORAI1 OTOG OTOGL OVCH2 P2RX5 PAAF1 PADI2 PAPLN PARP3 PARP4 PARPBP PASK PCDHA1 PCDHA10 PCDHA11 PCDHA5 PCDHA8 PCDHA9 PCDHAC1 PCDHB11 PCDHB7 PCDHGA10 PCDHGA12 PCDHGA7 PCDHGA8 PCDHGB6 PCK2 PDCD1LG2 PDE11A PDE1A PDE4C PDE6B PDHA2 PDIA2 PDYN PDZD2 PEAK3 PFKP PGA5 PGBDF PGK2 PGLYRP2 PGLYRP4 PGM1 PHACTR4 PHKG1 PHLDB3 PHRF1 PI4K2B PIF1 PITRM1 PIWIL3 PIWIL4 PKD1L1 PKD2 PKD2L1 PKHD1L1 PKP3 PKP4 PLA2G4C PLA2G4D PLA2G4F PLA2G7 PLAAT1 PLD4 PLEKHG1 PLEKHG4 PLEKHG6 PLEKHG7 PLEKHN1 PLIN4 PLK5 PMEL PNPLA1 PNPLA2 PNPLA7 PODN POGLUT3 POLK POLN POLQ POP4 POTEF POTEJ PPAN PPEF2 PPIL2 PPL PPM1J PPP1R14D PPP1R1C PPP1R36 PPY PRAMEF1 PRAMEF11 PRAMEF12 PRAMEF2 PRB1 PRB2 PRB4 PRDM7 PRKAG1 PRLH PROB1 PROM2 PRPS1L1 PRR29 PRSS12 PRSS33 PRSS50 PRUNE1 PRUNE2 PRXL2A PSG1 PSG4 PSG6 PSG8 PSG9 PSMB11 PSMC6 PTCHD3 PTPN22 PTPRH PTPRN2 PXMP2 PZP QRFPR RAB21 RABEPK RAD52 RAD54L RALB RASSF1 RBKS RBM26 RBM43 RBP5 RBPJL RDH16 RECQL REG3G RETREG3 RFC1 RFESD RFPL2 RGL3 RGPD3 RGSL1 RHBDD1 RHBG RHD RILP RIPK3 RNASE9 RNASEL RNF148 RNF207 RNF224 RNLS RPH3AL RPS6KL1 RPTN RSAD1 RSAD2 RSRP1 RTN2 RTP1 RTP4 RXFP1 RYR1 S1PR3 SAA1 SAP18 SARM1 SASS6 SATB1 SAXO5 SCAND3 SCGB1D1 SCGB3A2 SCN7A SCNN1A SCNN1D SCUBE2 SDCBP2 SDHAF4 SDSL SEC14L5 SEC16B SELENOV SELP SERGEF SERPINB10 SERPINB11 SERPINB3 SETMAR SFXN3 SFXN5 SGPP1 SH2D4A SH3TC1 SH3YL1 SHISAL2A SIGLEC1 SIGLEC11 SIGLEC14 SIGLEC5 SIGLEC7 SIGLEC9 SIGLECL1 SIRPB2 SIRT3 SKOR1 SLA2 SLC10A1 SLC13A1 SLC16A11 SLC17A4 SLC17A9 SLC22A1 SLC22A12 SLC22A14 SLC22A16 SLC22A25 SLC24A5 SLC25A52 SLC29A3 SLC2A11 SLC34A3 SLC35D2 SLC35E3 SLC36A4 SLC39A5 SLC46A3 SLC49A3 SLC5A9 SLC60A2 SLC67A2 SLC6A18 SLC8A3 SLC9B1 SLCO1B3 SLFN13 SLX4 SLX4IP SMIM22 SNX18 SNX32 SOAT1 SOAT2 SPAG5 SPAM1 SPATA19 SPATA25 SPATA31A6 SPATA31E1 SPATA31G1 SPATA4 SPATA45 SPEM2 SPG7 SPHK1 SPINK5 SPNS3 SPSB4 SPTBN5 SPZ1 SRARP SRPRB SSH3 SSMEM1 ST6GALNAC2 ST6GALNAC6 ST7L STAP2 STPG1 STX10 STX19 SUCLG2 SUCO SUGCT SULT1A2 SULT1C4 SUMF2 SUN3 SVOPL SWSAP1 SYCE1L SYNE4 SYNPO2L SYTL3 TAAR2 TAAR8 TAC4 TACC2 TARBP1 TAS1R1 TAS1R3 TAS2R38 TAS2R43 TAS2R46 TAS2R7 TATDN3 TBC1D2 TBP TC2N TCHHL1 TDRD6 TEKT3 TEKTIP1 TEP1 TEPSIN TERF1 TEX38 TGFBR3 TGIF1 TGM4 TGM6 THAP10 THEM5 TICRR TIGD4 TIGD6 TIMP4 TLCD2 TLL2 TLR1 TLR10 TLR5 TMC2 TMC3 TMC6 TMEM14B TMEM150B TMEM171 TMEM175 TMEM179B TMEM223 TMEM230 TMEM26 TMEM267 TMEM273 TMEM44 TMEM52 TMEM59L TMEM86B TMPO TMPRSS13 TMPRSS6 TMPRSS7 TPSG1 TRAF5 TRANK1 TRAT1 TRDN TREH TRIM16 TRIM38 TRIM40 TRIM45 TRIM48 TRIM49B TRIM50 TRIM59 TRIM60 TRIM64C TRIM7 TRMT10B TRPM4 TSLIG3C TSNAXIP1 TSPAN17 TSPAN33 TSPEAR TSPO2 TSSK1B TTC16 TTC23 TTC24 TTC34 TTLL10 TTLL13 TTLL2 TTLL3 TTLL6 TTN TVP23A TVP23C TXNDC2 TYSND1 UACA UBA7 UEVLD UGT1A10 UGT1A5 UGT1A6 UGT2B28 UGT3A1 ULBP3 ULK4 UMODL1 UNC5B UNC93A UPK2 UPP1 UPP2 USP29 USP44 USP45 USP50 USP6 VAT1 VAT1L VEGFB VIT VSIG10L VWA3A VWA3B VWDE WDR27 WDR53 WDR87 WDR93 WFDC3 WRNIP1 XCR1 XIRP1 XIRP2 XRRA1 YBEY YIPF1 YME1L1 ZAN ZBED5 ZBED6 ZBED8L ZC3H12C ZCWPW1 ZDHHC11B ZFHX3 ZFR2 ZGRF1 ZNF101 ZNF106 ZNF117 ZNF14 ZNF154 ZNF155 ZNF180 ZNF19 ZNF208 ZNF225 ZNF226 ZNF229 ZNF25 ZNF254 ZNF257 ZNF30 ZNF333 ZNF33B ZNF343 ZNF347 ZNF384 ZNF396 ZNF431 ZNF433 ZNF439 ZNF440 ZNF443 ZNF470 ZNF479 ZNF486 ZNF487 ZNF506 ZNF510 ZNF528 ZNF550 ZNF563 ZNF585A ZNF587 ZNF594 ZNF600 ZNF611 ZNF648 ZNF678 ZNF721 ZNF730 ZNF732 ZNF737 ZNF738 ZNF749 ZNF765 ZNF772 ZNF776 ZNF780B ZNF805 ZNF841 ZNF844 ZNF845 ZNF860 ZNF92 ZNF99 ZP4 ZRANB3 ZSCAN16 ZSCAN31

Column: 44319_2025_500_MOESM3_ESM.xlsx-nonessential_genes_studies-Rausell_PMID_32487729
Genes (159): ABCA10 ACSM2A AGAP6 AKR1E2 ANKRD36 APOL3 ARMS2 BPHL C12orf60 CALML4 CATSPER2 CBY2 CCDC163 CCDC198 CD200R1L CELA1 CFHR1 CHRFAM7A CNTNAP3B COL16A1 COL6A5 CYP2F1 CYP3A43 CYP3A5 DDIT4L DEFB126 DHDH DNAJB7 DNAJC28 DYNLT5 EBLN2 EFCAB13 EGF ERV3-1 EXO5 FAM187B FMO2 FUT2 GAB4 GDPD4 GEN1 GLT6D1 GOLGA8S GPR135 GPR142 GPRC6A GRIN3B GUCA1C GUF1 HNRNPA1L2 HSD17B13 HTN3 HTR3D IFNA10 IFNE IL34 KCNMB3 KLK12 KRT24 KRT37 KRTAP1-1 KRTAP10-6 KRTAP13-2 KRTAP4-8 LGALS8 LILRA3 LPA MDP1 MOK MS4A12 MYCT1 NACA2 NEBL NUDT13 OR10AD1 OR10J1 OR10X1 OR1B1 OR1D5 OR2B11 OR2D2 OR2D3 OR2J1 OR2L8 OR2T11 OR2T27 OR2T4 OR2T7 OR2V2 OR2W3 OR4C11 OR4C16 OR4D10 OR4D6 OR4P4 OR4X1 OR4X2 OR51B5 OR51F1 OR51I1 OR51I2 OR51Q1 OR52A1 OR52B4 OR52D1 OR52N4 OR5AR1 OR5K2 OR5K4 OR5M1 OR6C1 OR6C74 OR6Q1 OR8B3 OR9K2 P2RX5 PBOV1 PCDHGA8 PGPEP1L PKD2L1 PKHD1L1 PSG1 PSG8 PSG9 PSORS1C1 PSORS1C2 PTCHD3 RABL2A RETNLB RFPL1 RNF32 SDR42E1 SEC14L4 SIGLEC12 SIGLEC5 SLC22A10 SLC22A14 SLC22A25 SLC6A18 SLFN12L SLFN13 SPATA4 SPATA45 SPATS1 SPMAP2 TCHHL1 TEX26 TIGD6 TLR5 TPSD1 TXNRD3 ULBP3 UNC93A ZACN ZNF117 ZNF474 ZNF480 ZNF80 ZNF860

Column: 44319_2025_500_MOESM3_ESM.xlsx-nonessential_genes_studies-Karczewski_PMID_32461654
Genes (1751): A2M A2ML1 A3GALT2 A4GNT AADACL4 AAMDC ABCA13 ABCA5 ABCA6 ABCA7 ABCA8 ABCA9 ABCB7 ABCC10 ABCC11 ABCC12 ABCC2 ABCG2 ABHD12B ABHD14B ABHD15 ABI3BP ABTB1 ACACB ACAD10 ACAD11 ACBD7 ACKR4 ACOT1 ACOT13 ACOT4 ACOT6 ACOT8 ACOX3 ACOXL ACP3 ACSBG2 ACSF3 ACSM2A ACSM2B ACSM3 ADAM2 ADAM32 ADAM8 ADAMTS17 ADAMTS7 ADAMTS8 ADAMTSL4 ADAP2 ADCK2 ADCY2 ADCY3 ADGRA2 ADGRD2 ADGRE2 ADGRF3 ADGRG7 ADGRL4 ADHFE1 ADPRH ADRB3 ADSS1 AEBP1 AGAP6 AGBL1 AGXT2 AIF1 AIFM3 AKR1B10 AKR1B15 AKR1C1 AKR1C3 AKR7A3 ALDH16A1 ALDH1B1 ALDH1L1 ALDH1L2 ALDH2 ALDH3A1 ALKBH6 ALLC ALOX15 ALPG ALPK1 ALS2CL AMY1A AMY1B AMY1C AMY2A AMZ1 ANGPT4 ANGPTL5 ANKAR ANKDD1B ANKK1 ANKRD20A1 ANKRD22 ANKRD27 ANKRD30A ANKRD30B ANKRD35 ANKUB1 ANO5 ANO6 ANXA5 ANXA8L1 AOAH AOX1 AP1G2 APIP APOBEC1 APOBEC3A APOBEC3B APOBEC3G APOBEC3H APOL4 APPL2 AQP12B ARAP2 ARHGAP11A ARHGAP19 ARHGAP8 ARHGEF28 ARHGEF37 ARHGEF38 ARHGEF5 ARMC3 ARMC5 ARSD ARSJ ASAH2 ASB10 ASB11 ASB13 ASB15 ASB16 ASB8 ASMT ASPSCR1 ATAD3B ATAD3C ATG4C ATP10B ATP12A ATP13A5 ATP1B4 ATP2C2 ATR B4GALNT2 BCAM BCHE BCO1 BDH2 BDKRB1 BFSP1 BGLAP BHMT2 BICDL2 BIN3 BLOC1S5 BLTP3A BLVRB BLZF1 BMAL2 BMP8B BPHL BPIFA2 BPIFB3 BTN3A2 BTN3A3 BTNL3 BTNL8 BTNL9 C10orf53 C11orf16 C11orf21 C1QTNF8 C1QTNF9 C1QTNF9B C1orf105 C1orf216 C1orf56 C1orf87 C1orf94 C20orf202 C22orf23 C2CD4B C3orf49 C4orf33 C4orf50 C5 C6 C6orf118 C6orf163 C8G C8orf76 C9orf152 C9orf43 C9orf85 CA14 CACNA2D4 CALCR CALHM1 CALHM2 CAPG CAPN11 CAPN12 CAPN9 CARD6 CARD9 CASP10 CASP4 CASQ1 CATSPERG CAVIN3 CBLC CBR3 CBY2 CC2D2B CCDC110 CCDC12 CCDC125 CCDC13 CCDC141 CCDC146 CCDC171 CCDC18 CCDC183 CCDC190 CCDC191 CCDC27 CCDC60 CCDC61 CCDC63 CCDC66 CCDC74A CCDC86 CCDC9B CCL26 CCL4 CCL4L2 CCNI2 CCT6B CCZ1 CCZ1B CD109 CD163L1 CD180 CD1B CD1D CD207 CD302 CD33 CD36 CD38 CD5 CD5L CD96 CDADC1 CDH16 CDH19 CDH26 CDHR4 CDHR5 CDK11A CDK15 CDK5RAP2 CDKL2 CDKL4 CEACAM19 CEACAM4 CELA1 CELA2A CELA3A CELSR3 CENPO CEP128 CEP57L1 CEP72 CEP85L CERS4 CES1 CES3 CETP CFAP100 CFAP119 CFAP210 CFAP263 CFAP276 CFAP299 CFAP53 CFAP54 CFAP58 CFAP61 CFAP73 CFAP90 CFAP95 CFAP96 CFHR1 CFHR2 CFHR3 CFHR4 CGB7 CGNL1 CHD1L CHGA CHI3L2 CHIA CHIT1 CHMP4A CHMP4C CHPF2 CHRFAM7A CHRNA6 CHST9 CIB4 CIDEB CILP CIMIP2A CIMIP2B CIMIP2C CKMT1A CKMT1B CLCA2 CLCN1 CLDN20 CLDND2 CLEC10A CLEC11A CLEC12A CLEC12B CLEC18A CLEC1A CLEC4D CLEC4F CLEC9A CLHC1 CLIP1 CLSPN CLTCL1 CLYBL CMA1 CMKLR2 CMSS1 CNGA4 CNGB3 CNKSR1 CNMD CNTF CNTLN CNTN2 CNTN6 CNTNAP3 CNTNAP3B CNTNAP4 CNTRL CNTROB COIL COL15A1 COL16A1 COL22A1 COL23A1 COL28A1 COL6A1 COL6A5 COL6A6 COMTD1 COPZ2 COQ10A CORO7 CORO7-PAM16 COX6B2 COXFA4L3 CPO CPT1B CPVL CPXM2 CR1 CRHR2 CRIP1 CROT CRYBA4 CRYBB3 CRYGA CRYGD CRYZ CSF2RB CSGALNACT1 CSH2 CSHL1 CSKMT CST2 CTHRC1 CTNNA3 CTRB2 CTSE CTSW CUBN CUL9 CUTC CWH43 CXCL8 CXCR1 CXorf58 CYB5D2 CYB5R5 CYP1A1 CYP26C1 CYP2A13 CYP2A6 CYP2A7 CYP2C18 CYP2C19 CYP2D6 CYP3A43 CYP3A5 CYP4A22 CYP4B1 CYP4F12 CYP4F2 CYP4Z1 CYTL1 DBF4B DCAKD DCD DCDC2B DCDC2C DCHS2 DCK DCLRE1A DCSTAMP DCXR DDO DDX60L DEFA4 DENND10 DENND6B DEPDC7 DEUP1 DFFB DGCR6 DGLUCY DHDH DHRS1 DHRS4 DHX40 DLEC1 DMBT1 DMGDH DNAAF8 DNAH14 DNAH5 DNAH7 DNAH8 DNAH9 DNAI1 DNAI7 DNAJC28 DNASE2B DNTT DOCK1 DOCK6 DOK7 DPEP1 DPEP2 DPY19L2 DPYD DPYS DQX1 DRC1 DRC12 DRC7 DRD4 DSC3 DSG3 DTD2 DTHD1 DTNB DTNBP1 DTX2 DUOX2 DUOXA2 DUS1L DYDC2 DYNLT2 DYNLT5 DYRK3 DYRK4 DYTN EBPL ECHDC3 ECRG4 ECT2L EEF2KMT EFCAB13 EFCAB3 EFCAB5 EFCAB6 EFHB EGFL8 EHHADH EIF1 EIF3C EIF3CL EIF4EBP3 ELAPOR1 ELMO3 EMC9 ENKD1 ENO4 ENOSF1 ENPEP ENPP3 ENPP7 ENTHD1 ENTPD2 ENTPD7 ENTREP3 EPAS1 EPHA1 EPHA10 EPN3 EPPK1 EPSTI1 EPX EPYC ERAP1 ERAP2 ERI2 ERICH6 ERN2 ESD ESYT1 ETFBKMT ETNPPL EVI5 EVPLL EXO1 EXO5 EXOC3L1 EXTL1 EYS F13B FADS6 FAHD2B FAM149B1 FAM151A FAM162A FAM162B FAM181A FAM186A FAM217A FAM221A FAM25A FAM47E FAM47E-STBD1 FAM53A FAM81B FAM86B2 FAM90A1 FANK1 FASTKD1 FBXL8 FBXO27 FBXO36 FBXO40 FBXW10 FBXW10B FBXW8 FCAR FCER2 FCGBP FCHSD1 FCN3 FCRLB FER1L6 FETUB FGFBP3 FGGY FHOD1 FIBCD1 FKBP11 FMO2 FMO4 FN3KRP FNDC7 FOLR1 FPGS FPGT FPGT-TNNI3K FRAS1 FREM3 FRK FRMPD2 FSCN2 FUCA2 FUT2 FYCO1 G6PC2 GAB4 GABRA6 GABRR1 GADL1 GAL3ST2 GAL3ST4 GALNT1 GALNT8 GALNTL5 GARIN1B GARIN5A GATB GBP3 GBP4 GBP7 GCA GCAT GCFC2 GCNT7 GDF15 GDPD4 GDPD5 GEN1 GGTLC3 GH1 GJB4 GJB7 GJC3 GLB1L2 GLIPR1L1 GMPR GNA15 GNAT3 GOLGA4 GOLGA6A GOLGA6B GOLGA6L10 GOLGA6L19 GOLGA6L2 GOLGA8A GOLGA8B GOLGA8F GOLGA8H GOLGA8J GOLGA8K GOLGA8M GOLGA8O GOLGA8T GOLIM4 GP2 GPHA2 GPHRB GPLD1 GPNMB GPR142 GPR179 GPR87 GPRC5A GPRC5D GPRC6A GPX7 GRAMD1A GRAMD2A GRIN3B GRK7 GRM6 GSDMA GSE1 GSG1 GSTA2 GSTA3 GSTM1 GSTM4 GSTT1 GSTT2 GTF2H2 GTF2I GTF2IRD2 GUCA1C GUCY2F GUF1 GXYLT2 GYS2 GZMM HABP2 HACD4 HAL HAO2 HAP1 HAS1 HBA2 HBM HEATR4 HECTD3 HELB HELZ2 HEPACAM2 HEPHL1 HGFAC HGS HHIPL1 HHIPL2 HHLA1 HINT2 HINT3 HK3 HKDC1 HLA-B HLA-DOA HLA-DQA1 HLA-DQA2 HLA-DQB1 HLA-DRB1 HLA-DRB5 HLA-G HLTF HMGB4 HMMR HMOX2 HOGA1 HORMAD2 HOXB7 HPF1 HPR HPSE HRG HS3ST6 HSD17B13 HSD17B8 HSPA1L HTN3 HTR3A HTR3C HTRA4 HYI ICA1L IDI2 IDO2 IFI27L1 IFI35 IFIH1 IFIT5 IFNK IGFN1 IGLL1 IGLL5 IGSF10 IGSF22 IGSF5 IGSF8 IKZF2 IL17B IL17F IL17RC IL19 IL20 IL33 IL36R IL3RA INPP1 INPP5B INPP5J INSL6 IQCE IQCH IQGAP3 IRAK1BP1 IRAK2 IRAK3 IRX6 ITGA3 ITGAD ITIH2 ITIH6 ITPRID1 ITPRIP ITSN2 IZUMO1R IZUMO4 JHY JMJD8 KANK4 KATNIP KCNAB1 KCNAB3 KCNH6 KCNK15 KCNK18 KCNMB3 KCNN4 KCTD19 KDELR3 KEL KHDRBS2 KHNYN KIAA0586 KIAA1328 KIAA1586 KIAA1755 KIF17 KIF19 KIF24 KIF25 KIF27 KIR2DL1 KIR2DL3 KIR2DL4 KIR3DL1 KIR3DL2 KIRREL2 KIT KLC3 KLHDC1 KLHDC9 KLHL25 KLHL33 KLHL38 KLK10 KLK12 KLK14 KLRC1 KLRC2 KLRC3 KLRG2 KRABD2 KRT1 KRT20 KRT23 KRT24 KRT27 KRT3 KRT31 KRT33A KRT33B KRT36 KRT37 KRT6C KRT73 KRT74 KRT75 KRT76 KRT77 KRT8 KRT81 KRT82 KRT83 KRTCAP3 L1TD1 L3HYPDH LACRT LACTB2 LAD1 LAIR2 LAMA1 LARGE2 LAT2 LBP LCA5 LCN6 LCT LDAH LDLR LDLRAD1 LECT2 LEFTY1 LGALS12 LGALS9B LGALS9C LILRA3 LILRA4 LIN7C LIPH LIPJ LIPK LIPM LLPH LMBR1L LMCD1 LMF2 LMNTD2 LMO7 LOC102724197 LOXL4 LPA LPL LRIG1 LRIG2 LRIG3 LRRC14B LRRC27 LRRC28 LRRC31 LRRC34 LRRC37A LRRC39 LRRC46 LRRC69 LRRC71 LRRC74A LRRIQ3 LRTM1 LSMEM2 LTC4S LTF LTK LURAP1 LXN LY75-CD302 LYG1 LYPD3 MAB21L3 MACC1 MAMDC4 MAN2B2 MAP3K15 MAP3K6 MAPK12 MASP2 MAST2 MATN4 MBIP MBOAT4 MCM9 MCOLN2 MCOLN3 MCTP2 ME1 MED16 MEDAG MEGF6 MELK MESP2 METTL13 METTL24 METTL2B MFGE8 MFNG MGAM MGME1 MGST1 MICA MICAL2 MICALL2 MIIP MILR1 MINAR2 MIPOL1 MLANA MLC1 MMP1 MMP10 MMP25 MMP27 MMP9 MMRN1 MOGAT1 MOK MOXD1 MPC2 MPO MREG MRNIP MRO MROH2A MROH2B MROH7 MROH8 MRPL40 MS4A12 MS4A2 MS4A7 MSLN MSRB2 MSS51 MST1 MST1R MTARC1 MTCH1 MTERF2 MTMR7 MTNAP1 MUC17 MUC6 MUCL1 MUTYH MX1 MYBBP1A MYBPC2 MYBPH MYEF2 MYF6 MYH1 MYH13 MYH8 MYLK2 MYO1H MYOC MYOF MYOM2 MYOM3 MZT2A NAAA NAALAD2 NAGK NAPSA NBPF1 NBPF11 NBPF12 NBPF14 NBPF15 NBPF9 NCF4 NDRG1 NDUFB11 NDUFV3 NEBL NEIL1 NEK10 NEK4 NEK5 NEU2 NEU3 NEURL2 NEUROD4 NEXN NFE2L3 NIBAN3 NID1 NIN NINL NIPSNAP3A NIPSNAP3B NKX1-2 NLRC3 NLRC4 NLRP12 NLRP14 NLRP9 NLRX1 NMRAL1 NMRK2 NMUR2 NOC4L NOD1 NOD2 NOL3 NOMO1 NOMO2 NOMO3 NOX3 NOX5 NOXO1 NPC2 NPFFR1 NPFFR2 NPHP4 NPNT NPSR1 NQO1 NQO2 NRAP NSMAF NT5C1A NT5C1B-RDH14 NT5DC3 NTN3 NTSR2 NUDT13 NUDT19 NUDT7 NUP210 NUTM2A NUTM2B NUTM2D NUTM2E NUTM2F NWD1 NXF2 OAS3 OBI1 OC90 OCLN OCM OLFM4 OLFML1 OLFML2A OLFML2B OPLAH OPN1SW OPN4 OPRM1 OPTN OR13A1 OR51E1 OR8S1 ORAI1 OSMR OTOA OTOG OTOGL OTOP1 OTOP3 OVCH1 P2RX2 P2RX3 P3H3 PAAF1 PACC1 PADI1 PADI2 PADI4 PAFAH2 PAMR1 PAQR6 PARP10 PARP15 PARP2 PARP3 PARP4 PASK PBLD PCDHA10 PCDHA12 PCDHGA10 PCDHGA12 PCDHGA3 PCDHGA4 PCDHGA6 PCDHGA7 PCDHGA8 PCDHGA9 PCDHGB1 PCDHGB2 PCDHGB6 PCDHGB7 PCK2 PCM1 PCSK4 PDCD6 PDE11A PDE1A PDE3B PDE4B PDE4C PDE6B PDHX PDIA2 PDYN PDZD2 PEX11G PF4 PFKP PGAM2 PGBDF PGLYRP2 PGLYRP4 PGPEP1L PHACTR4 PHKG1 PHKG2 PHLDB3 PI4K2B PI4KA PIK3C2G PIK3R6 PILRA PINX1 PIP PKHD1L1 PKMYT1 PKP4 PLA2G2C PLA2G2D PLA2G3 PLA2G4D PLA2G4F PLA2G7 PLA2R1 PLAAT1 PLCB2 PLCXD1 PLD4 PLEKHG4 PLEKHG4B PLEKHG6 PLEKHN1 PLET1 PLIN4 PLK5 PLSCR1 PLSCR2 PLSCR5 PM20D1 PMS2 PNLIPRP1 PNLIPRP3 PNPLA7 PNRC2 PODNL1 POFUT3 POGLUT3 POLQ POLR2J2 POMC POMZP3 PON2 POTEC POTEF POTEG POTEI POTEJ PP2D1 PPEF2 PPIC PPL PPM1J PPP1R27 PPP1R36 PPP1R3A PPP1R42 PPP2R1B PPP2R3A PPP4R4 PPY PRAG1 PREX2 PRIMPOL PRKRA PRODH2 PRPH PRR5-ARHGAP8 PRSS1 PRSS12 PRSS57 PRXL2A PSG1 PSORS1C2 PSTPIP1 PTCH2 PTCHD3 PTGDR2 PTGR2 PTH2R PTPN22 PTPRH PTPRK PTPRN2 PTPRQ PUS7L PXDNL PXMP2 PYCR3 PYROXD2 PZP QPCTL QRFPR QTMAN R3HDM4 RAB44 RABEPK RABL2A RAD51AP2 RAD54B RAD54L RAD9B RANBP3L RANGRF RASA4 RASA4B RASSF1 RASSF6 RBKS RBPJL RCAN3 RDH16 RDM1 REM1 RERGL RESP18 RETSAT REXO4 RFESD RFPL2 RFX8 RGL3 RGL4 RGPD3 RGPD8 RGS11 RGS22 RHBDD3 RHD RHEX RIGI RIMS1 RIOX2 RIPK4 RIPOR3 RMDN1 RMND5B RNASE4 RNASEL RNF17 RNF175 RNF207 RNF224 RNF32 RNF39 RNLS ROS1 RP1L1 RPH3AL RPL3L RPTN RREB1 RRH RRP1B RSAD1 RSAD2 RSKR RSPH10B2 RSPH6A RSRP1 RUFY4 RXFP1 S100A3 SACK1A SAMD14 SAMD9L SATL1 SAXO1 SAXO2 SBDS SCAND3 SCEL SCFD2 SCGB3A1 SCGB3A2 SCIN SCN2B SCN7A SCRN3 SCTR SCUBE2 SDCBP2 SDR42E1 SEC14L4 SEC14L5 SEC23IP SEC31A SELENOH SELENOO SELP SEMA3G SERGEF SERHL2 SERINC4 SERPINA10 SERPINA12 SERPINA3 SERPINA9 SERPINB12 SERPINB13 SERPINB3 SETD6 SETD9 SETMAR SFI1 SFTPD SFXN2 SFXN3 SFXN5 SGK2 SH2D1B SH2D4A SH2D7 SH3TC1 SHISAL2B SHPK SHPRH SIAE SIGLEC1 SIGLEC11 SIGLEC14 SIGLEC5 SIGLEC7 SLA2 SLAMF8 SLC10A1 SLC10A6 SLC13A1 SLC15A5 SLC16A8 SLC17A4 SLC17A9 SLC22A10 SLC22A12 SLC22A14 SLC22A31 SLC22A9 SLC24A5 SLC25A21 SLC25A41 SLC26A1 SLC26A11 SLC27A3 SLC27A6 SLC28A1 SLC28A2 SLC29A3 SLC2A7 SLC33A2 SLC34A3 SLC35E2B SLC36A2 SLC36A4 SLC39A2 SLC39A5 SLC46A3 SLC49A3 SLC4A9 SLC5A4 SLC5A9 SLC60A2 SLC67A2 SLC6A13 SLC6A18 SLC7A10 SLC7A4 SLC9A4 SLCO1B1 SLCO1B3 SLCO1C1 SLFN14 SLFNL1 SLX1A SLX1B SLX4IP SMIM17 SMPD2 SNAPC1 SNX31 SNX32 SOAT2 SORD SP140L SPAG5 SPAG8 SPATA17 SPATA19 SPATA31A6 SPATA31G1 SPATA33 SPATA4 SPATA6 SPATA7 SPATC1 SPATS2 SPDYE1 SPG7 SPHK1 SPINK5 SPMIP4 SPNS3 SPTBN5 SRPRB SRPX2 SRRD SSMEM1 ST6GALNAC2 ST6GALNAC4 ST7L STAC STAP2 STEAP3 STEAP4 STK10 STK3 STOML3 STPG1 STX19 SUCLG2 SUCO SULT1A1 SULT1A2 SULT1C3 SULT1C4 SUMF2 SUN3 SUSD1 SUSD2 SV2C SYCE1L SYDE1 SYDE2 SYT8 SYTL2 SYTL3 TAC4 TAP2 TAPBP TARBP1 TARM1 TAS1R1 TAS1R3 TATDN3 TBC1D1 TBC1D28 TBC1D3 TBC1D31 TBC1D3C TBC1D8 TCAF2 TCP11 TDO2 TECTA TEKT3 TEKTIP1 TEP1 TEX14 TEX22 TEX26 TEX35 TEX38 TFEC TGFBR3 TGM4 THADA THBS4 THEM5 THNSL2 THUMPD2 THYN1 TIGD4 TIGD6 TIMM23B TINAG TLCD2 TLCD5 TLR1 TLR10 TLR4 TLR5 TM4SF19 TMC2 TMC3 TMC6 TMCO4 TMED3 TMEM109 TMEM134 TMEM140 TMEM143 TMEM144 TMEM14B TMEM177 TMEM179B TMEM209 TMEM236 TMEM255B TMEM270 TMEM43 TMEM52 TMEM54 TMEM71 TMEM87B TMOD4 TMPRSS11B TMPRSS15 TMPRSS7 TMPRSS9 TNFRSF10C TNN TNNI3K TNXB TOGARAM2 TOP3A TOR1AIP1 TOR3A TP53TG5 TPRG1L TPSD1 TRAF5 TRAK2 TRANK1 TRDN TREH TREX2 TRIM17 TRIM22 TRIM31 TRIM38 TRIM40 TRIM45 TRIM50 TRIM52 TRIM55 TRIM59 TRMT2A TRPA1 TRPM4 TSLIG3C TSNAXIP1 TSPAN17 TSPAN19 TSPEAR TTC12 TTC22 TTC23 TTC24 TTC3 TTC33 TTC38 TTLL10 TTLL13 TTLL4 TTLL5 TTLL6 TTN TUBA3E TUBGCP6 TULP2 TYSND1 U2AF1L4 UACA UBA7 UBAP1L UBD UBXN11 UCN2 UCP2 UCP3 UEVLD UGT1A6 UGT2B10 UGT2B11 UGT2B17 ULBP1 ULK4 UMODL1 UNC93A UPB1 UPK1A UPK2 UPK3A UPP1 UPP2 UQCC6 URAD UROC1 USH2A USHBP1 USP44 USP45 USP50 USP6 UTP14C UTRN VCPKMT VILL VIT VPS13C VSIG10 VSIG10L VWA2 VWA5B1 VWA7 VWDE WASHC2A WASHC2C WBP2NL WDPCP WDR53 WDR64 WDR75 WDR76 WDR87 XCR1 XKR9 XRRA1 YIPF7 ZACN ZBBX ZBED11 ZBED5 ZBED8 ZBED8L ZBTB40 ZBTB8B ZC3H12C ZC3H8 ZCWPW1 ZDHHC11B ZFAND1 ZFAND4 ZFP69 ZKSCAN4 ZNF154 ZNF18 ZNF180 ZNF214 ZNF215 ZNF227 ZNF25 ZNF257 ZNF277 ZNF302 ZNF311 ZNF334 ZNF335 ZNF33B ZNF343 ZNF396 ZNF425 ZNF439 ZNF44 ZNF461 ZNF470 ZNF492 ZNF510 ZNF552 ZNF556 ZNF585A ZNF624 ZNF648 ZNF655 ZNF660 ZNF662 ZNF674 ZNF676 ZNF697 ZNF700 ZNF717 ZNF727 ZNF738 ZNF75D ZNF764 ZNF77 ZNF786 ZNF790 ZNF799 ZNF805 ZNF831 ZNF839 ZNF846 ZNF875 ZNF92 ZRANB3 ZSCAN12 ZSCAN16 ZYG11A ZYG11B

Column: 44319_2025_500_MOESM4_ESM.xlsx-NF-κB_pathways-Unnamed_4
Genes (14): BCL3 CHUK IKBKB IKBKG NFKB1 NFKB2 NFKBIA NFKBIB NFKBID NFKBIE NFKBIZ REL RELA RELB

Column: 44319_2025_500_MOESM4_ESM.xlsx-NF-κB_pathways-Canonical_NF-κB_pathway
Genes (37): BIRC2 CYLD ECSIT FADD GRK5 IRAK1 IRAK2 IRAK3 IRAK4 ITCH MYD88 OTULIN RBCK1 RBX1 RNF11 RNF152 RNF167 RNF31 SAMHD1 SHARPIN SKP1 SPATA2 SPATA2L TAB1 TAB2 TAB3 TANK TAX1BP1 TICAM1 TIFA TIRAP TNFAIP3 TOLLIP TRADD TRAF2 TRAF5 TRAF6

Column: 44319_2025_500_MOESM4_ESM.xlsx-NF-κB_pathways-Unnamed_8
Genes (51): BIRC2 BIRC3 BTRC CHUK CUL1 CYLD ECSIT FADD GRK5 IKBKB IRAK1 IRAK2 IRAK3 IRAK4 ITCH MAL MYD88 OPTN OTULIN PELI1 PELI2 PELI3 PINK1 RBCK1 RBX1 RIPK1 RIPK2 RNF11 RNF152 RNF167 RNF31 SAMHD1 SHARPIN SKP1 SPATA2 SPATA2L TAB1 TAB2 TAB3 TANK TAX1BP1 TICAM1 TIFA TNFAIP3 TNIP1 TOLLIP TRADD TRAF2 TRAF5 TRAF6 TRAM1

Column: 44319_2025_500_MOESM4_ESM.xlsx-NF-κB_pathways-Non-canonical_NF-κB_pathway
Genes (13): AKT1 BIRC2 CDK12 OTUD7B RBX1 SIX1 SIX2 SKP1 STUB1 TRAF2 TRAF3 TRIM55 ZFP91

Column: 44319_2025_500_MOESM4_ESM.xlsx-NF-κB_pathways-Unnamed_13
Genes (20): AKT1 BIRC2 BIRC3 BTRC CDK12 CHUK CUL1 MAP3K14 NFKB2 OTUD7B RBX1 RELB SIX1 SIX2 SKP1 STUB1 TRAF2 TRAF3 TRIM55 ZFP91

Column: 44319_2025_500_MOESM4_ESM.xlsx-NF-κB_pathways-Atypical_NF-κB_pathway_induced_by_DNA_damage_and_UV
Genes (25): ATM CHEK1 CLK2 CLK4 CYLD ERC1 IKBKG PARP1 PIDD1 PRKD1 RBCK1 RNF31 SENP2 SHARPIN SUMO1 TAB2 TAB3 TANK TIFA TNPO2 TRAF6 TSG101 USP10 XIAP ZC3H12A

Column: 44319_2025_500_MOESM4_ESM.xlsx-NF-κB_pathways-Unnamed_17
Genes (44): ATM BIRC2 BIRC3 BTRC CHEK1 CHUK CLK2 CLK4 CSNK2A1 CYLD ERC1 GSK3B HSP90AA1 IKBKB IKBKE IKBKG KHDRBS1 MAP3K7 NAA10 NFKB1 NFKBIA PARP1 PIAS4 PIDD1 PRKCH PRKD1 RBCK1 RELA RIPK1 RNF31 SENP2 SHARPIN SUMO1 TAB2 TAB3 TANK TIFA TNPO2 TRAF6 TSG101 UBE2N USP10 XIAP ZC3H12A

Column: 44319_2025_500_MOESM4_ESM.xlsx-NF-κB_pathways-NF-κB_activation_by_antigen_receptors
Genes (38): BCL10 BLK BTK CARD11 FYB1 FYN GRAP2 GRB2 HOMER3 IKBKG IRAK4 ITCH ITK KLHL14 LAT LCK LCP2 LYN MALT1 MAP3K11 MAP3K8 MAP4K1 MIB2 NEDD4 RBCK1 RIPK1 RIPK3 RNF31 SHARPIN SYK TAB2 TAB3 TNIP1 TRAF3 TRAF6 USP9X VAV1 ZAP70

Column: 44319_2025_500_MOESM4_ESM.xlsx-NF-κB_pathways-Unnamed_21
Genes (62): ANXA5 BCL10 BLK BLNK BTK CAMK2A CARD11 CBLB CHUK CSNK1A1 CUL1 FYB1 FYN GRAP2 GRB2 GSK3B HOMER3 IKBKB IKBKG IRAK4 ITCH ITK KLHL14 LAT LCK LCP2 LYN MALT1 MAP3K11 MAP3K7 MAP3K8 MAP4K1 MAP4K3 MIB2 NEDD4 NFKB1 NFKBIA PDPK1 PELI1 PIK3CA PLCG1 PLCG2 PRKCB PRKCQ RBCK1 RELA RIPK1 RIPK3 RNF31 SH2D1A SHARPIN SQSTM1 SYK TAB2 TAB3 TNFAIP3 TNIP1 TRAF3 TRAF6 USP9X VAV1 ZAP70

Column: 44319_2025_500_MOESM5_ESM.xlsx-NF-κB_signaling_proteins-Gene
Genes (137): AKT1 ANXA5 ATM BCL10 BCL3 BIRC2 BIRC3 BLK BLNK BTK BTRC CAMK2A CARD11 CBLB CDK12 CHEK1 CHUK CLK2 CLK4 CSNK1A1 CSNK2A1 CUL1 CYLD ECSIT ERC1 FADD FYB1 FYN GRAP2 GRB2 GRK5 GSK3B HOMER3 HSP90AA1 IKBKB IKBKE IKBKG IRAK1 IRAK2 IRAK3 IRAK4 ITCH ITK KHDRBS1 KLHL14 LAT LCK LCP2 LYN MAL MALT1 MAP3K11 MAP3K14 MAP3K7 MAP3K8 MAP4K1 MAP4K3 MIB2 MYD88 NAA10 NEDD4 NFKB1 NFKB2 NFKBIA NFKBIB NFKBID NFKBIE NFKBIZ OPTN OTUD7B OTULIN PARP1 PDPK1 PELI1 PELI2 PELI3 PIAS4 PIDD1 PIK3CA PINK1 PLCG1 PLCG2 PRKCB PRKCH PRKCQ PRKD1 RBCK1 RBX1 REL RELA RELB RIPK1 RIPK2 RIPK3 RNF11 RNF152 RNF167 RNF31 SAMHD1 SENP2 SH2D1A SHARPIN SIX1 SIX2 SKP1 SPATA2 SPATA2L SQSTM1 STUB1 SUMO1 SYK TAB1 TAB2 TAB3 TANK TAX1BP1 TICAM1 TIFA TNFAIP3 TNIP1 TNPO2 TOLLIP TRADD TRAF2 TRAF3 TRAF5 TRAF6 TRAM1 TRIM55 TSG101 UBE2N USP10 VAV1 XIAP ZAP70 ZC3H12A ZFP91

Column: 44319_2025_500_MOESM6_ESM.xlsx-Tabelle1-Gene
Genes (28): ANXA5 ATM BLK CDK12 CHUK CLK4 IRAK2 IRAK3 LCP2 MIB2 NFKBIE NFKBIZ OPTN PINK1 PLCG1 PRKCH PRKCQ RELA RIPK3 RNF152 RNF167 STUB1 TAX1BP1 TIFA TRAF5 TRIM55 USP10 ZFP91
